Paper: PMC10018169
Source: Rummagene, which extracts columns of genes from supplementary tables. Genes are given as human symbols even where the study used another organism, and not in the table's order.

Column: Table2.XLSX-Sheet1-Gene
Caption: Click here for additional data file
Genes (80): RPL18, RPL31, RPL23, RPL26L1, RPS16, RPS29, RPL36A, RPL32, RPS28, RPS14, RPL19, RPL13, RPL34, RPS13, RPS19, RPL17, RPS8, RPL7A, RPL10A, RPL23A, RPS27A, RPS26, RPL36, RPL35, RPL26, RPSA, RPL7L1, RPLP2, RPL22, RPLP1, RPS17, RPS21, RPS12, RPL7, RPS23, RPS3, RPS6, FAU, RPL8, RPS20, RPL6, RPL38, RPL27A, RPL21, RPS18, RPL18A, RPL4, RPL11, RPL35A, RPS7, RPL13A, RPS4X, RPL30, RPL27, RPL14, RACK1, RPS11, RPL10, RPS5, RPS27, RPS2, RPL28, RPL5, RPS3A, RPLP0, RPL24, UBA52, RPL37A, RPL9, RPS27L, RPS24, RPL3, RPS9, RPS15, RPL29, RPL12, RPS15A, RPS25, RPS10, RPL15
